Paper: PMC7047171
Gene lists read by software from the paper's tables and supplementary files (Rummagene). Names were converted to human gene symbols, whatever the organism studied; row order is not kept.

Column: main.nxml--Antibody
Caption: (EnVision FlexTM detection system; Dako/Agilent Technologies; Carpinteria, CA) using a panel of primary antibodies (**Table 1**)  Panel of antibodies for the immunohistochemical analysisCK7CK20CK34BE12Ber-EP4CEACalretininWT1p53ERNapsinAAMACRPAX8Vimentinp16PTENARID1APD-L1MLH1MSH2PMS2MSH6
Genes (11): AMACR, ARID1A, CD274, KRT7, MLH1, MSH2, MSH6, PAX8, PMS2, PTEN, WT1
